Paper: PMC7761432
Gene lists read by software from the paper's tables and supplementary files (Rummagene). Names were converted to human gene symbols, whatever the organism studied; row order is not kept.

Column: cancers-12-03542.nxml--Chemokines
Caption: levels within the tumor site [42,43]. All NK cells receptor chemokines are shown in **Table 1**  Summary of chemokine receptors expressed by NK cells subpopulations and their respective ligands expressed by tumor or lymph nodesNKdimCCL3, CCL5, CCL7, CCL9, CCL14-16, CCL23CXCR2CXCR3CXCR4CXCR1CX3CR1CCR5CCL19, CCL21
Genes (6): CCR5, CX3CR1, CXCR1, CXCR2, CXCR3, CXCR4
